Gene lists read by software from the paper's tables and supplementary files (Rummagene). Names were converted to human gene symbols, whatever the organism studied; row order is not kept.

Genes (7): XRCC6, LIG4, CTDP1, SMCHD1, RAD51, PALB2, RAD52
Column: pone.0237413.s003.docx-0-Gene_symbol
Caption: **S3 Table**  siRNAs used in this study.Two types of siRNAs were used: Silencer Select (SS) siRNAs from Thermo Fisher Scientific and classical siRNAs from Merck. NC#2 siRNA has been extensively validated and its targeting sequence is 5’-GCAUUCACUUGGAUAGUAA-3’. The displayed siRNA location is relative to the beginning of the Ref Seq sequence.(DOCX)  Click here for additional data file

Paper: PMC8087102
